Gene lists read by software from the paper's tables and supplementary files (Rummagene). Names were converted to human gene symbols, whatever the organism studied; row order is not kept.

Genes (24): B3GAT1, CD14, CD36, CD4, CD68, CD8A, CPT1A, CS, ENTPD1, G6PD, HIF1A, HK1, IDH2, LDHA, PECAM1, PKM, PTPRC, SDHA, SLC1A5, SLC2A1, SMN1, VDAC1, VIM, XBP1
Column: 41467_2022_34867_MOESM4_ESM.xlsx-Figure5f-Unnamed_0; 41467_2022_34867_MOESM4_ESM.xlsx-Figure5f-Unnamed_5

Paper: PMC9705407
